Source: Rummagene, which extracts columns of genes from supplementary tables. Genes are given as human symbols even where the study used another organism, and not in the table's order.

Genes (29): CDH6 GAS6 MFAP5 UBA3 RNASE4 THBS1 GAK QSOX1 SRCAP FSTL1 HSPG2 EIF4A3 LOXL2 AFP RHEB TRANK1 ZYG11A CD59 EXT2 CD55 BGN NIN CCDC80 AEBP1 CCN1 RPIA EFNB1 RTN4 SMPD4
Column: 13287_2025_4743_MOESM1_ESM.pdf-0-Gene_Name

Genes (11): PPIC MMP3 PSMD13 STOML2 ANP32B EXT1 GRHPR FGB PRKAG2 PDIA5 PDCD5
Column: 13287_2025_4743_MOESM1_ESM.pdf-1-Unnamed_0

Paper: PMC12590667
